Paper: PMC10666338
Source: Rummagene, which extracts columns of genes from supplementary tables. Genes are given as human symbols even where the study used another organism, and not in the table's order.

Column: 12920_2023_1727_MOESM3_ESM.csv--Intersection_gene
Caption: in external validation sets with the predictive AUC reached 0.87 and 0.753 respectively (Fig. **S3**)  Supplementary Material 3
Genes (188): ADIRF AEBP1 AFF3 AKR7A3 ANP32E AR ASPM ASPN ASS1 AURKB BACE2 BCAM BCL2A1 BTG3 C1orf21 CBR1 CCL2 CCL4 CCNA2 CCNB2 CCND1 CD24 CDC20 CDCA3 CDCA8 CDK1 CDKN2A CENPE CENPM CENPN CFD CIRBP CKS1B CKS2 COL10A1 COMP COX6C COX7A1 CPA3 CPB1 CPE CRABP1 CRAT CRIP1 CST3 CXCL10 CXCL14 CYB5A DCN DCPH1 DDIT4 DEK DLGAP5 DUSP2 ECM1 ENO1 ERBB4 ESR1 EVL EZH2 FABP5 FAP FAT1 FBP1 FCGRT FOXA1 FOXM1 FSCN1 GALNT6 GAMT GATA3 GBP1 GGH GJA1 GSTM3 GSTP1 HDAC2 HMGB2 HOXB2 HSPB1 IFI44L IGFBP2 IGFBP4 IGFBP6 IL6ST ILF2 INPP4B ISG20 ITGA6 ITM2C ITPR1 KIF23 KIFC1 KIT KPNA2 KRT18 KRT7 LBR LDHB LMO4 LOXL1 LSR MAD2L1 MAGED2 MALL MCCC2 MDK MFAP2 MFGE8 MLPH MRPL4 MYC NASP NAT1 NCAPG NDRG1 NES NFATC4 NFIB NME3 NOTCH1 NUDT1 NUSAP1 OGFRL1 PCOLCE PDGFRB PERP PHGDH PLAGL1 PLAT PLEKHF2 PLK1 PLOD2 PLS3 POLD4 PRC1 PRKX PRSS23 PSIP1 PTK7 PTPRK QDPR RAB31 RAD51AP1 RASGRP3 RBP1 RGCC RGS1 RHOB RNF144A RPL39L RRM2 S100A1 S100A14 SCCPDH SERPINE2 SERPINH1 SLC39A6 SLC43A3 SLC7A2 SMCO4 SOAT1 SPDEF SPP1 STC2 TACC3 TAP1 TBC1D9 TBX3 TFF3 TGFB3 TIMP3 TM4SF1 TMEM45A TOP2A TPBG TPX2 TSPAN13 TUBB6 TYMS UBE2E3 UBE2S UPP1 USP1 VAV3 WWP1 WWTR1 XBP1
